Paper: PMC9585146
Source: Rummagene, which extracts columns of genes from supplementary tables. Genes are given as human symbols even where the study used another organism, and not in the table's order.

Column: 41598_2022_Article_21246.nxml--UCSC_reference_gene_symbol
Caption: (T1) and post-intervention (T2). This approach revealed significant correlations of DNA methylation levels at 27**4**  Function (Uniprot database) of the genes associated to the 35 CpGs found to correlate with both CPSS and SPRINT scalesGNAQSPHK1SEZ6L2GNG4–PVT1FAM155BSERINC5FUT6CCDC26LTBP2C15orf41C5orf45C11orf95HOXA6KLF14SCN4AMRC2LIPGNHSL2SYCP1BLOC1S2LOC100288181C16orf92METTL13
Genes (21): SERINC5, CDIN1, MRC2, SEZ6L2, ZFTA, KLF14, BLOC1S2, HOXA6, SCN4A, LTBP2, FIMP1, SYCP1, GNG4, FUT6, LIPG, MRNIP, SPHK1, GNAQ, METTL13, NHSL2, NALF2

Column: 41598_2022_Article_21246.nxml--Transcription_factor
Genes (18): SPIB, VEZF1, IRF1, KLF15, EHF, ETV5, SP4, ETV4, IRF8, ETV2, E2F7, ELF3, ERG, SP1, ELF5, SP3, SPI1, IRF2

Column: 41598_2022_21246_MOESM1_ESM.xlsx-Supplementary_Table_S1-Unnamed_4
Caption: < 0.001 and a change in DNA methylation level greater than 5% (Supplementary Table **S1**)  Supplementary Information
Genes (123): KIAA1210, PNP, CDCA5, NEURL1B, SOX5, CCN4, CHLSN, RAB5C, CASZ1, MAGT1, PRDM14, NCOR2, KCNK3, RAB11B, DNMT3A, PABPC1, SLITRK2, KAZN, MID1IP1, DOT1L, ALOXE3, ERI1, SIRT5, GPR78, KLK12, MNT, MAD1L1, CUX1, MYRIP, ALG10, LAPTM5, FUT3, EEPD1, MRPL55, CUL4A, GATA6, PUS10, MARK3, PNLDC1, CFAP100, SP6, EHD4, LMTK2, KIF26A, IDS, RCCD1, PDZD8, SLC16A10, UNC93B1, CRTC3, ARHGEF4, PABIR3, XXYLT1, CDC25C, BRPF3, CFAP52, PHIP, TNFAIP2, CACNG3, MAP7D2, ETHE1, FXYD5, SSUH2, ABLIM1, CNKSR3, ESPN, NPBWR2, DIAPH2, EPHA6, EPB42, TNXB, FTO, PLCB2, SMARCA2, TRAPPC6B, KBTBD12, ABR, COX4I2, SNRNP48, ARHGAP18, SERPINB12, CHD9, GRIK4, LCA5L, PRKCA, ZFX, CDK12, RBMS1, EIF4EBP1, STMN1, KBTBD2, MTSS2, DLGAP1, SLX9, AK8, APOBR, ACRBP, RASGEF1C, GRIK5, PTPRN2, SLC39A11, DLEU7, TESC, ABHD16A, TMEM50B, ARHGEF17, ZAP70, LHX4, DEGS1, DENND1A, HOXD10, SNX29, GPR68, IQGAP1, ZNF365, PRDM16, PTOV1, DAB1, AKNA, AP1G1, EBF4, BAD, GDNF

Column: 41598_2022_21246_MOESM1_ESM.xlsx-Supplementary_Table_S4-Unnamed_4
Caption: < 0.001 and a change in DNA methylation level greater than 5% (Supplementary Table **S1**)  Supplementary Information
Genes (163): SORBS2, SEMA6D, HIVEP1, C19orf47, POC1B-GALNT4, HMOX2, GBP2, DSN1, LSM14B, COL5A2, SOCS1, RALGAPB, BAHCC1, ETV4, PDIA5, SLC1A5, C1QTNF1, ERG, SCUBE1, CARS2, ATXN10, TMEM145, PCGF5, SAR1A, GJC3, NEDD4, HEYL, UBE3A, DTNB, PIEZO2, GJA8, FNDC3A, MB21D2, PKDCC, GLUD2, TOP1MT, AGPAT3, DTD2, FAM13A, DNAL1, LLGL2, FOS, ACSL4, APAF1, CAMTA1, IL21R, INPP5A, RBMS3, FLNB, ABR, SYK, CFAP44, LIMA1, EXOC6B, SERTAD3, ANKRD22, ITPR2, NRAP, COPB1, AXIN1, DDA1, ITPRIPL2, S1PR5, CCDC57, BCOR, ZNF738, FRY, RAB4B, AHNAK2, VAMP1, MOG, TAF6, SLC30A8, EDF1, GDPD5, SRSF4, TEAD4, CST8, PRDM2, MECOM, ELAVL1, C10orf53, CD244, DMD, RBM15B, VPS53, RSBN1, EXOC4, UBTF, FILIP1, TMEM67, AAK1, KISS1R, GSG1, ZNF616, DENND6A, TMEM134, STAP2, AGAP1, COX20, SRD5A2, ZNF559, NKX3-1, NPAS4, TMEM63C, GCAT, IP6K2, CLEC2L, LPP, SYT3, MAST3, SLC1A2, IRX3, PTPRN2, TMEM14C, SLFN12, ZNF331, RGS7BP, CHRM2, LZTS1, PPM1H, FBXO9, WNK4, SOCS7, RB1CC1, DAXX, ANKMY1, SEZ6L2, CUX1, COL11A2, TC2N, KIF25, INPP5F, ZMYND8, PRKAB2, DENND3, BMAL1, MTCL2, TCP11L2, TUBB, EEIG1, PDE10A, YIF1B, TCERG1L, MITF, GPR160, DDAH1, NFIA, HRAS, TNIP1, CYFIP1, PI4K2B, ABCC10, VOPP1, RPS9, SHANK2, TMEM170B, KCNH5, RNF13, CFAP100, LIMCH1, HERC4, ERGIC3

Column: 41598_2022_21246_MOESM1_ESM.xlsx-Supplementary_Table_S6-Unnamed_4
Caption: < 0.001 and a change in DNA methylation level greater than 5% (Supplementary Table **S1**)  Supplementary Information
Genes (94): SALL4, TRIM26, SPHK1, PXDNL, SF3A1, LSG1, TRMT61A, NHSL2, BARD1, SDF2, CCDC57, ZNF16, SEZ6L2, CDH23, LIPG, PLPP4, SHB, NTN3, LTBP2, SULF1, ADARB2, ANKLE2, PCNX2, CBS, ZFTA, GNAQ, SLC6A5, GNG4, FIMP1, PLTP, C1orf198, FUT6, NRN1, INTS1, ZNF230, COG7, TBPL1, RPH3AL, BLOC1S2, GALNTL5, ANK3, COL28A1, RBM6, SERINC5, SETD1B, MRNIP, KCNN3, CHST10, CYP26B1, CDIN1, TMEM54, TRABD2B, PARL, WNT9B, SYCP1, PKD1L2, KLF14, NALF2, ARF1, ACHE, CRYGB, CTRB1, NHS, GABBR1, LRMDA, HYDIN, HOXA6, FOXP4, CDH6, LPP, PDPR, PTK7, CAMKV, BID, TNFAIP8, RFX4, TSHR, GPC2, YPEL2, PRPS1, ATE1, TM2D3, ZFAND3, VHLL, LZTS2, DDX53, SCN4A, MED16, GRAMD1C, PTPDC1, SLC6A18, NARF, METTL13, MRC2

Column: 41598_2022_21246_MOESM1_ESM.xlsx-Supplementary_Table_S7-Unnamed_4
Caption: < 0.001 and a change in DNA methylation level greater than 5% (Supplementary Table **S1**)  Supplementary Information
Genes (118): RUBCN, HOXA6, RNF13, ZNF107, GTF2B, WWC3, TOMM5, MYO1E, PATJ, FN1, MAD1L1, INSR, SDK1, EIPR1, CORO1C, LIPG, CCDC198, FRMD6, ANO5, ZNF281, CDIN1, H1-6, CSF1R, GRIK3, RARS1, CSNK1E, PTPRN2, PLEKHA5, LTBP2, METTL13, FIMP1, SERINC5, MN1, FZD7, DCUN1D1, CREB5, CILP2, TACC2, MTCL3, GIT1, AMPH, EPS15L1, GALNT15, SLC2A9, DPPA5, LOXHD1, NHSL2, PCSK6, RNASET2, PRDM16, PGBD5, CACNG2, SLC22A8, EXOC6, ABCG1, BLOC1S2, PAX1, RIMS3, DISP3, DIP2C, MECOM, RC3H1, EDN3, SLC29A3, ATP8B4, FSAF1, METTL27, PHKB, GATA5, KLHL8, SPHK1, VWA5B1, LRMDA, SEZ6L2, APBA2, ADPRHL1, TOX, ARHGAP31, SPECC1, SCN4A, FUT6, LRP5, GNAQ, EXT1, AGBL1, SIRT5, EMP2, ZFTA, ADRA1A, MYH2, CPED1, RET, PRKD3, CDH4, SUSD5, GATA6, PCDHB12, SYCP1, NEK11, PRLR, KLF14, SLC6A17, DUSP16, OTX1, YIPF6, NALF2, MEIS2, PLA2G4E, MERTK, GNG4, INPP4B, ADGRB3, EFR3B, RTN4RL1, SUCO, MRNIP, MRC2, MKLN1
